Paper: PMC11987730
Source: Rummagene, which extracts columns of genes from supplementary tables. Genes are given as human symbols even where the study used another organism, and not in the table's order.

Column: cells-14-00477.nxml-Table_A1-Unnamed_2
Genes (32): H1-5, USP15, TXNRD1, TIAL1, EIF2S2, OAT, COPS6, TXN2, RPS19, PSMC1, SND1, THBS1, IGF2BP1, GOT1, IARS1, KRT9, DNAJA3, RPLP0, LMNB2, CLIC1, ETF1, ALYREF, LARS1, FXR1, EIF3L, RNASE4, VPS26B, PSMC3, DYNC1I2, RPL30, COPZ1, NUCB1
